Paper: PMC9204058
Gene lists read by software from the paper's tables and supplementary files (Rummagene). Names were converted to human gene symbols, whatever the organism studied; row order is not kept.

Column: Table_4.XLSX-upregulated_genes-id
Caption: were significantly upregulated and 330 genes that were significantly downregulated in the CS2 subtype (**Supplementary Table S4**)  Click here for additional data file
Genes (159): ADGRG4, ANKRD40CL, MIA, NXF3, NR0B2, ANXA10, CLDN2, CAPN9, GJB4, REG4, TFF1, CDHR2, PIK3C2G, WIF1, SOSTDC1, PDX1, MUC2, DUOX2, TSPAN8, IHH, PCDH15, EDN3, HSD17B2, CCK, FAM3D, NKX6-2, PHGR1, ATOH1, ANKS4B, MYBPC1, SERTM1, SLC13A2, PGC, CYP3A5, SPMIP11, ALDOB, USH1C, MUC17, SEC14L3, TRIM40, FER1L6, CGA, DKK4, GRIA1, CAPN6, UBE2U, SLC9A4, SLC6A18, GABRP, OLFM4, MYO7B, LHFPL3, MUC13, ADH1C, AQP2, CASR, PSCA, CIDEC, CEACAM8, NPC1L1, GKN1, AQP5, SULT1B1, HTR3C, HMGCS2, VSIG2, DUOXA2, PEBP4, UGT2B15, CHIA, LGALS4, MUC6, CDH16, MOGAT3, BCAS1, UGT1A10, PRSS2, F11, MUC5AC, EPS8L3, SEMG1, HNF4A, SCGB1A1, GC, CHRNA2, ALDH3A1, SLC10A2, TFF2, GABRA4, CTXND1, CYP2C9, TM4SF4, REG3A, CYP2C18, VILL, GKN2, PRSS1, CD300LG, BTNL8, CLDN18, TMEM132C, INSC, PSAPL1, GDA, UCN3, SCGB3A2, PRSS33, MAPK4, COLGALT2, ADRA1A, ARL14, ITLN2, SMIM24, UGT2A3, SCARA5, CACNA2D2, PRB4, LRRC74B, MYOC, CPB2, WFDC5, OTC, AADAC, CHRM1, MEGF11, SOX14, SCGB3A1, TRIM71, MYO1A, B3GALT5, PTPRN2, ERN2, ODAM, LGI3, PLA2G1B, SLC6A4, F2, LRRC36, MUCL3, TM4SF5, HAND1, REG1A, SSTR5, KRT20, NR1I2, MACROD2, CDX2, SFRP5, TMEM238L, SPINK4, SFTPC, CYP4B1, CDHR5, MS4A8, RBFOX1, A4GNT, RSPO2, MSMB, ONECUT3
